Paper: PMC11057055
Gene lists read by software from the paper's tables and supplementary files (Rummagene). Names were converted to human gene symbols, whatever the organism studied; row order is not kept.

Column: SRT-30-e13686-s001.xlsx-PubMed-Gene
Genes (6): NEDD4, PRR23A, HYAL1, PHLDA3, FOXL2, HYAL2

Column: SRT-30-e13686-s001.xlsx-NCBI_Gene-Gene
Genes (274): TGFB3, USP4, HDAC2, CXCL12, NCKAP1, RAD51, FGF7, GPR50, NCKAP1L, NLRC5, TLR7, THY1, MMP2, MYH10, WAS, MT2A, IL10, HYI, ERN1, TRAF4, PIK3CG, TNF, ERBB2, KCNN4, MT1G, NHSL1, TRPA1, SMAD2, WNT3A, RGMA, AGTR1, C1QTNF6, MYD88, FOXM1, ITGB1, COL1A1, PIK3CA, PHLPP2, CHRFAM7A, IGF1, CCL2, TGFB2, TLR6, ILK, HLA-B, HSPB6, RAPGEF3, MAPK8, HOXB9, ACE, AKT1, MAPK1, CDK11B, PTN, CDKN1C, TNFRSF10B, PTPRZ1, EBAG9, SFRP2, TMSB4X, DKK3, CASP8, EGFR, IGF1R, ADRA1B, BRCA2, IL37, SKI, SHH, IL17A, ASAH1, DCN, COL1A2, SELL, EIF3A, TIMP2, FOXL2, FBLN5, PDE4A, ITGA2, CCN2, CDKN1B, TUG1, MYH9, ABCC1, CASP6, IRF5, TRPV4, SKOR1, MEOX1, THBS4, TAC1, HMGB1, FOSB, BMP7, EGR1, SKP2, MC1R, POSTN, SMAD7, YAP1, DIABLO, S100A8, TLR4, IL6, TIMP1, ACTA2, SERPINE1, ACKR1, CYFIP1, OPRM1, ABI3, S100A9, HLA-DRB5, CAV1, VDR, FN1, MT1X, ABI2, BRK1, CKLF, SPHK2, ADRA1A, CCNA2, TGFB1, FMOD, JAK3, S100A4, BAMBI, FOS, PAPPA, CXCL8, VPS39, GAB1, CYSLTR1, CYBB, ARGLU1, TGFBR2, RUNX3, TP53, WASF1, SERPINB5, HOXA5, LUM, USP10, TRPM7, FOXF1, FST, TERT, IL6R, ANXA2, PPARD, CTHRC1, WNT1, MMP9, AHSG, GREM1, HTRA1, TGFBR1, SERPINB2, PDGFRB, NEK4, FLNA, ADIPOQ, SNAI2, TM4SF1, GNAI2, WASF2, HSPA4, PIEZO1, SIRT7, RSPO2, PTK2, SMAD3, BECN1, ENG, SMAD1, FXR1, TP63, CYP3A4, WASHC1, SP1, GNAI1, PPARG, ABI1, CD34, HDGF, SRA1, CMA1, TGFB1I1, POMC, AGTR2, MTOR, RUNX2, VEGFA, THBS1, PDGFB, CTSK, SIRT6, GNAI3, MMP1, AKR1B10, RPS4X, SPP1, ADRA1D, JUN, GDF9, MAPK9, PTEN, HSPB1, SOX10, PTGS1, SFRP1, HSPA9, PTBP1, CSMD1, AGER, GJA1, FASLG, CDKN1A, LTBP2, WNT10A, PLAUR, TPSAB1, NFKB1, MT1A, NREP, COMP, IRF3, NR2F2, FOXP3, NRG1, TMEM88, WASF3, ELN, AFP, MT1F, GADD45GIP1, HGF, SCG2, CTNNB1, HIF1A, FGF2, CDH2, CXADR, TLR8, STAT3, ZEB2, VPS35, TNFAIP6, IL33R, CCND1, VCAN, PRRX2, DPP4, MET, NEDD4, SRC, MYOCD, PTGS2, NOTCH1, FBN1, HOXA11, CASP14, DDB2, WNT2, CSPG4, SPI1, CXCR1, SRSF5, IL17RA, CYFIP2, SCN2A, ITGAV

Column: SRT-30-e13686-s001.xlsx-Genecards-Gene
Genes (12): MYL2, TNNT2, TPM1, MYL3, TNNI3, MYH7, MYBPC3, TTN, FLNC, ACTC1, MYH6, PRKAG2

Column: SRT-30-e13686-s001.xlsx-Phenolyzer-Gene
Genes (149): LRAT, MYL6B, RPE65, FAM161A, COL3A1, IDH3B, FTH1, ARL2BP, EIF5A, ERCC6, KLHL7, RGR, SPATA7, GUCA1B, CLRN1, PRCD, FAH, SNRNP200, ATP7A, TFAP2A, S100A8, NEDD4, LAMB3, BEST1, S100A4, RBP3, NOP10, LAMC2, GBE1, PRPF31, BSCL2, NPHP3, FBF1, MPV17, FTL, ARHGDIA, PLOD1, NEK2, COL1A1, CAPG, TOPORS, NHP2, CNGA1, GATA1, CYP26C1, SMAD4, ZNF469, SEMA4A, TFR2, HBD, BCS1L, PRDX2, HAMP, KRT14, EYS, PROM1, ECM1, TPSB2, USH2A, TGFBR1, SERPINF1, CLIC1, NR2E3, PRPF6, B4GALT7, KRT5, PDE6A, TNXB, PLEC, TULP1, RP1, ZNF513, RDH12, PFN1, CNGB1, SFN, WRAP53, ERCC8, CDHR1, RP9, B3GALT6, ATP8B1, RAN, ACVRL1, TINF2, HFE, TTC8, SERPINB5, RP2, TAGLN, COL17A1, SLC25A13, ABCA4, TERT, ENG, RPGR, PRPF8, ATP7B, IMPDH1, POLG, S100A10, ASPN, AGPAT2, CRX, PRDX1, ACTRT2, MIF, CRABP1, LAMA3, ROM1, FSCN2, COL7A1, OFD1, UROS, TALDO1, SAG, GALT, ARL6, ADAMTS2, FGG, CRB1, PRPH2, JAG1, DHDDS, PDE6B, PRDM5, DKC1, PRPF3, MERTK, TGFBR2, LGALS1, COL5A1, FOXL2, IMPG2, RHO, SFTPC, RLBP1, S100A9, CA4, PDE6G, CHST14, NRL, IKBKG, TPM1, UROD, COL5A2, MAK, SH3BP2, CERKL

Column: SRT-30-e13686-s003.xlsx-Sheet1-Gene
Genes (117): TP63, ATP8B1, SMAD3, ITGA2, COL7A1, PDE4A, HOXA5, MAPK1, ABI2, MYH10, ELN, FOS, COL3A1, CXCL12, CDH2, ARL2BP, NOTCH1, ARGLU1, MET, SCN2A, PDGFB, WASF2, PTEN, ATP7A, ARHGDIA, SMAD4, SMAD7, NEDD4, HOXA11, RGMA, EGR1, GNAI3, VCAN, FBN1, COL1A2, FASLG, HDGF, SFRP1, COL1A1, NR2F2, WASF1, TGFBR1, RUNX2, C1QTNF6, PTBP1, SRC, SKI, TIMP2, FOSB, ITGB1, HSPA9, PHLPP2, MYH9, GREM1, WASF3, RP2, MTOR, SPHK2, ITGAV, COL5A1, PTPRZ1, DKK3, CAV1, CDKN1A, TFAP2A, IGF1, CXADR, VEGFA, IGF1R, STAT3, YAP1, FXR1, TP53, GJA1, SMAD2, CCND1, ASPN, SMAD1, JAG1, FLNC, LAMA3, HIF1A, EIF3A, GAB1, ZEB2, CDKN1C, FN1, ACTC1, PLEC, NCKAP1, PTGS2, IMPDH1, IL10, WNT3A, PRKAG2, TRAF4, ERCC6, GBE1, COL5A2, MMP2, TGFBR2, RUNX3, ABI1, TGFB2, KCNN4, BECN1, ASAH1, FGF7, TOPORS, KLHL7, SERPINB2, BAMBI, PAPPA, THBS1, FOXF1, SP1, VPS35
